Paper: PMC12125307
Gene lists read by software from the paper's tables and supplementary files (Rummagene). Names were converted to human gene symbols, whatever the organism studied; row order is not kept.

Column: 41698_2025_943_MOESM2_ESM.xlsx-VARIANTS-GENE
Genes (428): ABCB1, ABCC2, ABCC4, ABCC6, ABL1, ABL2, ADGRA2, ADGRB3, AGTRAP, AKAP9, AKT3, ALK, AMER1, AMPH, APC, APEX1, AR, ARAF, ARFRP1, ARID1A, ASXL1, ATM, ATP11B, ATP4A, ATP6V0D2, ATR, ATRX, AURKA, AXIN1, AXIN2, AXL, BAP1, BARD1, BAZ2B, BCL11A, BCL2, BCL2L11, BCL6, BCL9, BCOR, BCORL1, BCR, BLM, BRAF, BRCA1, BRCA2, BRD4, BRIP1, BTK, CAMKK2, CARD11, CASP8, CASR, CBFB, CBL, CBLB, CBLC, CCDC178, CCDC6, CCND2, CD274, CD74, CD79A, CDC27, CDC73, CDH1, CDK12, CDK4, CDKN1A, CDKN2A, CEP57, CHD1, CHD2, CHD4, CHD7, CHEK1, CHEK2, CIC, CIT, CNTNAP2, COL22A1, CREBBP, CRLF2, CSF1R, CSMD3, CTNNA1, CTNNB1, CUBN, CUL3, CYLD, CYP2A6, CYP2B6, CYP2C19, CYP2C9, CYP2D6, DAXX, DCC, DCUN1D1, DDR1, DDR2, DDX11, DICER1, DMD, DNMT3A, DOT1L, DPYD, DYNC2H1, ECT2L, EGFR, ELMO1, EML4, EMSY, ENOSF1, EP300, EPCAM, EPHA2, EPHA3, EPHA5, EPHB1, ERBB2, ERBB3, ERBB4, ERCC2, ERCC3, ERCC4, ERRFI1, ESR1, ESR2, ETV6, EXOC2, EXT1, EXT2, EZH2, FANCA, FANCD2, FANCE, FANCF, FANCG, FANCI, FANCL, FANCM, FAT1, FAT3, FBXO11, FBXW7, FCGR3A, FGF10, FGF14, FGF3, FGF4, FGF5, FGFR1, FGFR3, FLT1, FLT3, FLT4, FN1, FOXA1, FOXL2, FOXO1, FOXP1, FSTL5, FZD3, G6PD, GAS6, GATA1, GATA2, GATA4, GEN1, GLI2, GNAQ, GNAS, GNAT2, GOPC, GPR78, GRIN2A, GRM3, GRM8, GSK3B, GSTP1, GXYLT1, HDAC4, HDAC6, HGF, HSD3B1, HSP90AA1, HSPH1, IDH1, IDH2, IFITM1, IFITM3, IGF1R, IGF2, IGF2R, IGSF10, IL2RB, IL2RG, IL6ST, IL7R, INHBA, INPP4B, IRF2, IRF4, IRS2, JAK1, JAK2, JAK3, KAT6A, KDM4B, KDM5A, KDM5C, KDM6A, KDR, KEAP1, KEL, KIAA1549, KIT, KLC1, KLHL6, KMT2A, KMT2B, KMT2C, KMT2D, KNSTRN, KRAS, KREMEN1, LAMA2, LRP1B, LRRK2, LYN, MAGI2, MAGI3, MAP3K1, MAP3K4, MAP4K1, MAP4K3, MAP7, MAS1L, MAX, MDM4, MED12, MED13, MEF2B, MET, MIER3, MLH1, MLLT3, MPL, MSH3, MSH6, MST1R, MTHFR, MTOR, MUC16, MUTYH, MYC, MYCN, MYD88, MYO18A, NCOA2, NCOR1, NF1, NF2, NFE2L2, NIPA2, NKX2-1, NOTCH1, NOTCH2, NOTCH3, NOTCH4, NRAS, NRCAM, NRG1, NSD1, NT5C2, NTRK1, NTRK3, NUP93, OR5L1, OTOP1, PAK3, PALB2, PARP2, PARP4, PAX3, PAX5, PAX7, PBRM1, PDGFRA, PDGFRB, PDK1, PDZRN3, PIK3C2B, PIK3CA, PIK3CB, PIK3CD, PIK3CG, PIK3R1, PIK3R2, PLCG2, PMS1, PMS2, POLD1, POLE, PPM1L, PPP2R1A, PRDM1, PREX2, PRKAR1A, PRKCE, PRKDC, PRKN, PRPF40B, PRSS8, PSMD1, PTCH1, PTEN, PTGFR, PTPN11, PTPN12, PTPRD, QKI, RAD21, RAD50, RAD51C, RAD54L, RANBP2, RARB, RARG, RASSF1, RB1, RBM10, RECQL4, RECQL5, RET, RHBDF2, RNF43, ROS1, RPTOR, RUNX1, RUNX1T1, RXRA, RXRB, RXRG, SAMD9L, SATB2, SCN11A, SDHA, SDHAF2, SEC16A, SETBP1, SETD2, SH2B3, SLC22A1, SLC22A2, SLC28A3, SLC34A2, SLC45A3, SLC9A9, SLCO1B1, SLCO1B3, SLIT2, SLX4, SMAD2, SMAD4, SMARCA4, SMARCB1, SMARCE1, SMO, SNCAIP, SOD2, SPEG, SPEN, SPOP, SPTA1, SRC, STAG2, STAT3, STK11, SUFU, SUZ12, SYK, SYNE3, TACC3, TAF1, TAS2R38, TBX3, TCERG1, TCF7L2, TEK, TENT5C, TET2, TFG, TGFBR2, THSD7B, TLR4, TMEM127, TMPRSS2, TOP2A, TP53, TP53BP1, TPM4, TPMT, TRAF5, TRIO, TSC1, TSC2, TSHR, TYK2, UBR3, UGT1A1, UGT1A3, UGT1A9, VHL, WEE1, WNK2, WNT6, WRN, WWP1, XRCC2, ZFHX3, ZIC3, ZMYM3, ZNF217, ZNF226, ZNF473, ZNF595, ZRSR2
